Paper: PMC9703812
Source: Rummagene, which extracts columns of genes from supplementary tables. Genes are given as human symbols even where the study used another organism, and not in the table's order.

Column: ddac083.nxml--Target
Caption: NBP1-89557 was obtained from Novus Biologicals (Littleton, CO, USA). All antibodies are listed in **Table 2**  Antibody informationCHCHD2CHCHD10Synaptophysinβ-ActinCOX6A1PLD3MitofilinTau20s Protβ1CHCHD4Tom70Alpha SynucleinPhospho α-synCofilinPSD95DJ-1GFAPTHM2 (Flag)Iba1CLPP
Genes (11): CHCHD10 CHCHD2 CHCHD4 CLPP COX6A1 DLG4 GFAP PARK7 PLD3 TH TOMM70
